Paper: PMC3324368
Source: Rummagene, which extracts columns of genes from supplementary tables. Genes are given as human symbols even where the study used another organism, and not in the table's order.

Column: mv-v18-816.nxml--Gene_locus
Caption: All reported genetic associations in PCV are summarized in **Table 2**  Summary of allelic odds ratios of gene variants in polypoidal choroidal vasculopathyLOC387715HTRA1CFHCFBC2SERPING1ElastinPEDFSOD2TLR39p21RDBPSKIV2LC3
Genes (11): HTRA1, TLR3, CFB, SERPING1, C2, C3, SKIC2, CFH, SOD2, SERPINF1, NELFE
